Paper: PMC4482623 (part 31 of 41)
Source: Rummagene, which extracts columns of genes from supplementary tables. Genes are given as human symbols even where the study used another organism, and not in the table's order.

Column: pone.0130743.s007.xls-Top_15-Unnamed_3
Genes (2422): AATF ABCF1 ABI1 ABL1 ABRAXAS1 ABRAXAS2 ACD ACIN1 ACLY ACP1 ACTB ACTL6A ACTN1 ACTN4 ACTR5 ACTR8 ADAR ADD1 ADH5 ADNP ADRB2 ADRM1 AEBP2 AFDN AFF1 AGL AGO2 AGPAT5 AHCTF1 AHNAK AHR AICDA AIFM1 AIMP1 AIMP2 AIP AIRE AKAP11 AKAP8 AKAP8L AKIRIN2 AKT1 AKT2 ALAS1 ALDH1B1 ALKBH5 ALYREF AMER1 ANAPC1 ANAPC10 ANAPC11 ANAPC16 ANAPC2 ANAPC4 ANAPC5 ANAPC7 ANKHD1 ANKRD28 ANLN ANP32A ANP32B ANP32E ANXA1 ANXA7 APAF1 APBB1 APC APEH APEX1 API5 APLP2 APPL1 APRT AQR AR ARGLU1 ARID1A ARID1B ARID2 ARID3A ARID4A ARID4B ARID5A ARID5B ARIH2 ARL2BP ARL3 ARNT ARRB1 ARRB2 ASCC1 ASCC3 ASF1B ASH1L ASH2L ASPM ASXL1 ATAD2 ATAD5 ATF1 ATF2 ATF3 ATF4 ATF6 ATF6B ATF7 ATF7IP ATM ATN1 ATR ATRIP ATRX ATXN1 ATXN2 ATXN2L ATXN3 ATXN7 AURKA AURKAIP1 AURKB AURKC AXIN1 BABAM2 BACH1 BACH2 BAG1 BAG4 BAIAP2 BAIAP2L1 BANF1 BAP1 BARD1 BASP1 BAX BAZ1A BAZ1B BAZ2A BCAS2 BCCIP BCL10 BCL11A BCL11B BCL2 BCL2L1 BCL3 BCL6 BCLAF1 BCOR BCORL1 BECN1 BHLHE40 BIRC2 BIRC3 BIRC5 BLM BLMH BMAL1 BMI1 BMS1 BNIP3 BOP1 BPTF BRAF BRCA1 BRCA2 BRCC3 BRD2 BRD4 BRD7 BRD8 BRF1 BRIP1 BRIX1 BRMS1 BRMS1L BRWD1 BTAF1 BTF3 BTG1 BTK BTRC BUB1 BUB1B BUB3 BUD23 BUD31 BYSL C1QBP CABIN1 CACNA1A CACYBP CAD CALCOCO2 CALM1 CALM2 CALM3 CALR CAMK1 CAMK2A CAMK2D CAMK2G CAMKK2 CAND1 CAPN2 CARM1 CASC3 CASK CASP2 CASP3 CASP6 CASP7 CASP8 CASP8AP2 CASP9 CAVIN1 CBFA2T3 CBFB CBL CBLB CBLC CBS CBX1 CBX2 CBX3 CBX4 CBX5 CBX6 CBX7 CBX8 CCAR1 CCAR2 CCDC86 CCNA1 CCNA2 CCNB1 CCNC CCND1 CCND2 CCND3 CCNE1 CCNE2 CCNF CCNG1 CCNH CCNT1 CCT2 CCT4 CCT5 CD2AP CD2BP2 CDC16 CDC20 CDC23 CDC25A CDC25B CDC25C CDC27 CDC34 CDC45 CDC5L CDC6 CDC7 CDC73 CDCA2 CDCA4 CDCA5 CDCA7L CDCA8 CDK1 CDK11A CDK12 CDK13 CDK2 CDK20 CDK4 CDK5 CDK5R1 CDK6 CDK7 CDK8 CDK9 CDKN1A CDKN1B CDKN1C CDKN2A CDKN2AIP CDKN2C CDT1 CDV3 CDYL CEBPB CEBPD CEBPG CEBPZ CELF1 CENPA CENPB CENPC CENPE CENPF CENPH CENPI CENPU CEP152 CEP57 CFL1 CHAF1A CHAF1B CHCHD3 CHD1 CHD1L CHD2 CHD3 CHD4 CHD7 CHD8 CHD9 CHEK1 CHEK2 CHFR CHMP2B CHRAC1 CHTF18 CHUK CIB1 CIRBP CKS1B CLIC1 CLIC4 CLK1 CLK2 CLK3 CLN3 CLNS1A CLOCK CLP1 CLSPN CLU CNBP CNOT1 CNOT12 CNOT4 CNOT7 CNOT8 CNOT9 COIL COMMD1 COP1 COPG1 COPS2 COPS3 COPS4 COPS5 COPS6 COPS7A COPS7B COPS8 CPNE1 CPS1 CPSF1 CPSF2 CPSF3 CPSF6 CPSF7 CRABP2 CRBN CREB1 CREB3L2 CREBBP CREBZF CREM CRK CRNKL1 CRY1 CRY2 CRYAB CSE1L CSNK1A1 CSNK1D CSNK1E CSNK2A1 CSNK2A2 CSNK2B CSRP1 CSTA CSTB CSTF1 CSTF2 CSTF3 CTBP1 CTBP2 CTCF CTDP1 CTNNB1 CTNNBIP1 CTNNBL1 CTNND1 CTR9 CUEDC2 CUL1 CUL2 CUL3 CUL4B CUL5 CUL7 CUX1 CWC22 CXXC1 CYCS DAB2 DACH1 DAG1 DAP3 DAPK3 DAXX DAZAP1 DAZAP2 DCAF1 DCAF13 DCAF6 DCAF7 DCP2 DCPS DDB1 DDB2 DDIT3 DDX1 DDX17 DDX18 DDX19B DDX20 DDX21 DDX23 DDX24 DDX27 DDX31 DDX3X DDX3Y DDX4 DDX41 DDX42 DDX46 DDX47 DDX5 DDX50 DDX52 DDX54 DDX56 DEK DFFA DFFB DGCR8 DHFR DHX15 DHX16 DHX33 DHX36 DHX38 DHX8 DHX9 DIDO1 DIP2B DIS3 DKC1 DLC1 DLD DLST DMAP1 DNAJA3 DNAJB1 DNAJB11 DNAJB6 DNAJB9 DNAJC7 DNAJC8 DNMT1 DNMT3A DNMT3B DNTT DNTTIP1 DNTTIP2 DPF2 DPH1 DPY30 DR1 DRG1 DSN1 DST DTL DTX1 DTX3L DUSP1 DUSP11 DUSP6 DUSP9 DUT DVL2 DYNLL1 DYRK1A DYRK1B DYRK2 E2F1 E2F4 E2F6 EBNA1BP2 ECD ECPAS ECT2 EDC4 EDNRA EED EEF1A1 EEF1A2 EEF1D EEF1E1 EEF1G EFNB1 EFTUD2 EGFR EGLN1 EGLN3 EHMT1 EHMT2 EID2 EIF2AK2 EIF2S1 EIF3A EIF3E EIF3G EIF3K EIF3L EIF4A3 EIF4EBP1 EIF5A EIF5A2 EIF6 ELAC2 ELAVL1 ELF1 ELF2 ELF3 ELF4 ELK1 ELL ELOA ELOB ELOC ELP1 ELP2 ELP3 EMD ENC1 ENO1 EP300 EP400 EPAS1 EPB41L2 EPC2 EPN1 EPS15L1 ERBB2 ERBB4 ERBIN ERCC2 ERCC3 ERCC4 ERCC5 ERCC6 ERCC8 ERG ESCO2 ESF1 ESR1 ESR2 ESRRA ESRRG ETS1 ETS2 ETV1 ETV4 ETV5 ETV6 EWSR1 EXO1 EXOC8 EXOSC10 EXOSC2 EXOSC4 EXOSC5 EXOSC6 EXOSC8 EXOSC9 EZH1 EZH2 EZR FAF1 FAM120B FAN1 FANCA FANCC FANCD2 FANCE FANCG FANCI FANCL FANCM FAS FASLG FBL FBXL3 FBXO11 FBXO22 FBXO25 FBXO3 FBXO5 FBXO7 FBXO8 FBXW11 FBXW7 FDPS FEM1B FEN1 FERMT2 FGF1 FGFR1 FHL1 FHL2 FHL3 FHOD1 FIGNL1 FIP1L1 FKBP3 FKBP4 FKBP5 FLI1 FLII FLNA FLYWCH1 FMR1 FNBP4 FOS FOSL1 FOSL2 FOXC1 FOXM1 FOXO1 FOXO3 FOXO4 FOXP3 FRG1 FTSJ3 FUBP1 FUBP3 FUS FXR1 FYN FYTTD1 FZR1 G3BP1 GABPA GABRB1 GADD45A GADD45B GADD45G GADD45GIP1 GAPDH GAR1 GATA1 GATA3 GATAD2A GATAD2B GCM1 GEMIN4 GEMIN5 GEMIN6 GFI1 GHR GLE1 GLI1 GLI3 GLYR1 GMEB1 GMNN GNAI2 GNL2 GNL3 GNL3L GOLGA3 GON4L GPI GPKOW GPS1 GPS2 GPSM2 GRAP2 GRB2 GRK5 GRWD1 GSK3B GSTP1 GTF2A1 GTF2B GTF2E1 GTF2E2 GTF2F1 GTF2F2 GTF2H1 GTF2H2 GTF2H4 GTF2I GTF2IRD1 GTF3C1 GTF3C2 GTF3C3 GTF3C4 GTF3C5 GTPBP4 H1-0 H1-1 H1-10 H1-2 H1-3 H1-4 H1-5 H2AC1 H2AC11 H2AC13 H2AC14 H2AC15 H2AC16 H2AC17 H2AC18 H2AC20 H2AC21 H2AC4 H2AC7 H2AC8 H2AX H2AZ1 H2AZ2 H2BC1 H2BC12 H2BC13 H2BC21 H2BC26 H2BC3 H2BC5 H3-3A H3-4 H3C1 H3C14 H3C15 H3C2 H3C6 H4C1 H4C11 H4C12 H4C13 H4C14 H4C15 H4C16 H4C2 H4C3 H4C4 H4C5 H4C6 H4C8 H4C9 HADHA HAND2 HAT1 HAUS6 HAX1 HBP1 HCFC1 HCK HDAC1 HDAC10 HDAC11 HDAC2 HDAC3 HDAC4 HDAC5 HDAC6 HDAC7 HDAC8 HDAC9 HDGF HDGFL2 HDLBP HEATR1 HECTD3 HECW2 HELLS HELZ HERC2 HERC4 HERC5 HES1 HEXIM1 HIC1 HIF1A HIF1AN HINT1 HIPK1 HIPK2 HIPK3 HIRA HIVEP1 HIVEP2 HJURP HK1 HLTF HMG20A HMGA1 HMGA2 HMGB1 HMGB2 HMGN1 HMGN2 HNF4A HNRNPA0 HNRNPA1 HNRNPA2B1 HNRNPA3 HNRNPAB HNRNPC HNRNPCL1 HNRNPD HNRNPDL HNRNPF HNRNPH1 HNRNPH2 HNRNPH3 HNRNPK HNRNPL HNRNPLL HNRNPM HNRNPR HNRNPU HNRNPUL1 HNRNPUL2 HP1BP3 HRAS HSF1 HSF2 HSPA1A HSPA1B HSPA2 HSPA4 HSPA4L HSPA5 HSPA8 HSPA9 HSPB1 HSPB2 HSPH1 HTATSF1 HTRA2 HTT HUS1 HUWE1 IARS1 IBTK ID1 ID2 ID3 IFI16 IFRD1 IGF2BP1 IGF2BP2 IGF2BP3 IGF2R IK IKBKB IKBKE IKBKG IKZF1 IKZF2 IKZF3 ILF2 ILF3 IMPDH2 INCENP ING1 ING2 ING3 ING4 ING5 INO80C INTS1 INTS10 INTS11 INTS2 INTS3 INTS4 INTS6 INTS7 IPO11 IPO13 IPO4 IPO5 IPO7 IPO8 IPO9 IQGAP1 IRAK1 IRF1 IRF2 IRF2BP1 IRF2BP2 IRF3 IRF5 IRF7 IRF8 IRS1 ITCH ITGB3BP IVNS1ABP IWS1 JADE1 JAK1 JAK2 JDP2 JMJD6 JUN JUNB JUND JUP KANSL1 KARS1 KAT2A KAT2B KAT5 KATNA1 KCNH2 KCTD10 KCTD13 KCTD5 KDM1A KDM2A KDM2B KDM3A KDM3B KDM4A KDM4B KDM4C KDM5A KDM5B KDM5C KDM6A KDM6B KDR KEAP1 KHDRBS1 KHDRBS2 KHDRBS3 KHSRP KIF1A KIF20A KIF23 KIF2C KIF4A KIFAP3 KIFC1 KIT KLF1 KLF11 KLF13 KLF4 KLF5 KLF6 KLHDC3 KLHL20 KLHL7 KMT2A KMT5A KMT5C KNL1 KPNA1 KPNA2 KPNA3 KPNA4 KPNA6 KPNB1 KRR1 KRT14 KRT18 KRT8 L3MBTL1 LAP3 LARP7 LAS1L LATS2 LBR LDB1 LDOC1 LEF1 LEO1 LGALS1 LGALS7 LIG3 LIG4 LIMK1 LIN37 LIN54 LMNA LMNB1 LMNB2 LMO2 LMO7 LPP LRPPRC LRRC59 LSM1 LSM2 LSM3 LSM4 LSM6 LSM7 LTA4H LTF LTV1 LUC7L LUC7L2 LUC7L3 LYAR LYN MACROH2A1 MACROH2A2 MAD1L1 MAD2L1 MAD2L1BP MAD2L2 MAF1 MAFG MAFK MAGEA11 MAGOH MAGOHB MAK16 MALT1 MAP1S MAP2 MAP2K1 MAP2K2 MAP2K3 MAP2K4 MAP2K7 MAP3K14 MAP3K2 MAP3K7 MAPK1 MAPK10 MAPK14 MAPK3 MAPK6 MAPK7 MAPK8 MAPK9 MAPKAP1 MAPKAPK2 MAPKAPK3 MAPT MARCKS MARK2 MASTL MAT2B MATK MATR3 MAX MBD1 MBD2 MBD3 MBD4 MBIP MBNL1 MCL1 MCM10 MCM2 MCM3 MCM3AP MCM4 MCM5 MCM6 MCM7 MCRS1 MDC1 MDFI MDH2 MDM2 MDM4 MDN1 MEAF6 MECOM MECP2 MED1 MED10 MED12 MED13 MED14 MED15 MED16 MED17 MED18 MED20 MED21 MED22 MED23 MED24 MED25 MED26 MED27 MED28 MED29 MED30 MED4 MED6 MED7 MED8 MED9 MEF2A MEF2C MEF2D MEMO1 MEN1 MEX3B MGA MGMT MGRN1 MGST3 MIB1 MIDN MIER1 MIS12 MITF MKI67 MKNK2 MLH1 MLX MMS19 MNAT1 MORC2 MORC3 MORF4L2 MPG MPHOSPH10 MPHOSPH6 MPHOSPH8 MRE11 MRPL19 MRPS15 MRPS23 MRTFA MRTO4 MSH2 MSH3 MSH6 MSL3 MSN MSX2 MTA1 MTA2 MTA3 MTDH MTOR MTREX MUL1 MVP MYB MYBBP1A MYBL2 MYC MYCBP MYCBP2 MYCN MYEF2 MYH9 MYO10 MYO1C MYO6 MYOCD MYOD1 MYOF MYOG MYSM1 N4BP1 NAA10 NAA15 NAA38 NACA NACC1 NAF1 NAP1L1 NAP1L4 NASP NAT10 NBN NCAPD2 NCAPD3 NCAPG NCAPH NCBP1 NCBP2 NCOA1 NCOA2 NCOA3 NCOA4 NCOA5 NCOA6 NCOR1 NCOR2 NDC80 NDEL1 NDN NDRG1 NEDD4 NEDD4L NEDD8 NEDD9 NEK2 NEK6 NEK9 NELFA NELFB NELFCD NELFE NF1 NF2 NFATC1 NFE2L1 NFE2L2 NFIA NFIB NFIC NFKB1 NFKB2 NFKBIA NFRKB NFX1 NFYA NFYB NFYC NGDN NGFR NHERF2 NHP2 NIFK NIPBL NKRF NLE1 NLK NME1 NME2 NMI NOB1 NOC2L NOL11 NOL6 NOL7 NOL9 NOLC1 NOM1 NONO NOP14 NOP16 NOP2 NOP53 NOP56 NOP58 NOS2 NOS3 NOSIP NOTCH1 NOTCH4 NPAT NPEPPS NPLOC4 NPM1 NPM3 NQO2 NR0B1 NR0B2 NR1D1 NR1D2 NR1H2 NR1H3 NR1H4 NR1I2 NR2C1 NR2F1 NR2F2 NR2F6 NR3C1 NR3C2 NR4A1 NR5A1 NRBP1 NRF1 NRIP1 NSD1 NSD2 NSD3 NSFL1C NSMCE2 NSUN2 NTRK1 NUB1 NUBP2 NUCLEOLIN NUDC NUDT1 NUDT21 NUFIP2 NUMA1 NUMB NUP107 NUP133 NUP153 NUP155 NUP160 NUP188 NUP205 NUP210 NUP214 NUP50 NUP62 NUP85 NUP88 NUP93 NUP98 NUSAP1 NUTF2 NVL NXF1 OAS3 OGA OGFOD1 OGFR OGT OLA1 OPTN P3H1 PA2G4 PABPC1 PABPC4 PABPN1 PAF1 PAFAH1B1 PAFAH1B2 PAK1 PAK2 PAN2 PAPOLA PARD6A PARK7 PARN PARP1 PARP10 PARP12 PARP2 PARP4 PATL1 PAWR PAX3 PAXBP1 PAXIP1 PBRM1 PBX1 PCBD1 PCBP1 PCBP2 PCF11 PCGF1 PCGF2 PCGF3 PCGF5 PCGF6 PCLAF PCM1 PCNA PCNP PDCD11 PDCD4 PDCD5 PDE4DIP PDGFRB PDPK1 PDS5A PDS5B PDXK PEG10 PELI1 PELO PELP1 PER1 PER2 PES1 PEX14 PEX19 PFDN2 PFDN5 PFN1 PGR PGRMC1 PHAX PHB1 PHB2 PHC2 PHF1 PHF10 PHF12 PHF20 PHF5A PHF6 PHF8 PHIP PHLDA1 PHLPP1 PIAS1 PIAS2 PIAS3 PIAS4 PICALM PIM1 PIN1 PIN4 PINX1 PKM PKMYT1 PKN1 PKN2 PKP1 PKP2 PLAGL1 PLCG1 PLEKHO1 PLK1 PLK3 PLK4 PLRG1 PLSCR1 PMAIP1 PML PMS1 PMS2 PNKP PNN PNO1 POGZ POLA1 POLA2 POLB POLD1 POLD2 POLD3 POLDIP3 POLE POLE3 POLH POLI POLR1A POLR1B POLR1C POLR1E POLR2A POLR2B POLR2C POLR2D POLR2E POLR2F POLR2G POLR2H POLR2J POLR2L POLR3A POLR3C POLR3D POLR3F POLR3H POM121 POMP PON2 POP1 POP7 POT1 POU2F1 POU2F2 POU5F1 PPAN PPARD PPARG PPARGC1A PPHLN1 PPIA PPID PPIE PPIH PPIL1 PPIL3 PPIL4 PPL PPM1D PPM1G PPP1CA PPP1CB PPP1CC PPP1R10 PPP1R12A PPP1R7 PPP1R8 PPP1R9B PPP2CA PPP2CB PPP2R1A PPP2R5A PPP2R5C PPP2R5D PPP3CA PPP4C PPP4R2 PPP4R3A PPP5C PPP6R1 PPP6R3 PQBP1 PRAME PRC1 PRDM16 PRDM4 PRDX1 PRDX5 PRIM1 PRIM2 PRKAA1 PRKAA2 PRKAB1 PRKAB2 PRKACA PRKACB PRKAG2 PRKCA PRKCB PRKCD PRKCE PRKCI PRKCZ PRKD1 PRKDC PRKN PRMT1 PRMT2 PRMT5 PRP4K PRPF19 PRPF3 PRPF31 PRPF38A PRPF39 PRPF4 PRPF40A PRPF6 PRPF8 PRSS23 PSEN1 PSEN2 PSIP1 PSMA1 PSMA2 PSMA3 PSMA4 PSMA5 PSMA6 PSMA7 PSMA8 PSMB1 PSMB10 PSMB2 PSMB3 PSMB4 PSMB5 PSMB6 PSMB7 PSMB8 PSMB9 PSMC1 PSMC2 PSMC3 PSMC4 PSMC5 PSMC6 PSMD1 PSMD10 PSMD11 PSMD12 PSMD13 PSMD14 PSMD2 PSMD3 PSMD4 PSMD5 PSMD6 PSMD7 PSMD8 PSMD9 PSME1 PSME2 PSME3 PSME3IP1 PSME4 PSMF1 PSPC1 PTBP1 PTBP2 PTEN PTGES3 PTGS2 PTK2 PTK2B PTMS PTOV1 PTPA PTPN11 PTPN14 PTPN2 PTPN23 PTPN6 PTTG1 PUF60 PUM3 PURA PURB PUS1 PWP1 PWP2 PYM1 QKI RAC2 RACGAP1 RACK1 RAD1 RAD17 RAD18 RAD21 RAD23A RAD23B RAD50 RAD51 RAD52 RAD54B RAD54L2 RAD9A RAE1 RAF1 RAG1 RAI1 RAI14 RALY RAN RANBP1 RANBP2 RANBP3 RANBP6 RANBP9 RANGAP1 RARA RARG RARS1 RASSF1 RASSF2 RAVER1 RB1 RB1CC1 RBBP4 RBBP5 RBBP6 RBBP7 RBBP8 RBL1 RBL2 RBM10 RBM12 RBM14 RBM15 RBM17 RBM19 RBM22 RBM23 RBM25 RBM28 RBM3 RBM39 RBM4 RBM42 RBM45 RBM4B RBM5 RBM6 RBM8A RBMX RBMXL2 RBPJ RBX1 RCBTB1 RCC1 RCC2 RCHY1 RCL1 RCOR1 RCOR3 RECQL RECQL4 RECQL5 REL RELA RELB RERE REST RFC1 RFC2 RFC3 RFC4 RFC5 RFWD3 RFXANK RGS2 RGS3 RHOA RIDA RIF1 RING1 RLIM RMDN3 RNF10 RNF11 RNF111 RNF130 RNF14 RNF146 RNF168 RNF169 RNF2 RNF20 RNF216 RNF4 RNF40 RNF43 RNF7 RNF8 RNGTT RNMT RNPS1 RO60 ROCK2 RORA RPA1 RPA2 RPA3 RPAP1 RPF2 RPL10L RPL11 RPL23 RPL23A RPL3 RPL35 RPL36 RPL4 RPL5 RPL9 RPLP0 RPN2 RPP14 RPP30 RPP38 RPRD1A RPRD1B RPRD2 RPS10 RPS13 RPS14 RPS15 RPS19 RPS19BP1 RPS2 RPS24 RPS25 RPS27 RPS27A RPS27L RPS3 RPS3A RPS6 RPS6KA1 RPS6KA3 RPS6KA4 RPS6KA5 RPS6KA6 RPS6KB1 RPS7 RPS9 RPSA RREB1 RRM1 RRM2 RRM2B RRN3 RRP1 RRP12 RRP15 RRP1B RRP9 RRS1 RSF1 RSL1D1 RSL24D1 RTCA RTF1 RTN4 RUNX1 RUNX1T1 RUNX2 RUNX3 RUVBL1 RUVBL2 RXRA RXRB RXRG RYBP RYK S100A4 S100A6 S100A7 S100A9 SACS SAE1 SAFB SAFB2 SALL1 SALL4 SAMHD1 SAP130 SAP18 SAP30 SAP30BP SARNP SART1 SART3 SATB1 SBDS SBF1 SDAD1 SDCBP SDHAF2 SEC13 SEC24C SEH1L SENP1 SENP2 SENP3 SERBP1 SERPINB9 SERTAD2 SET SETD1A SETD2 SETD7 SETDB1 SETX SF1 SF3A1 SF3A2 SF3A3 SF3B1 SF3B2 SF3B3 SF3B4 SF3B5 SFN SFPQ SGK1 SGO1 SGO2 SH2D4A SH3BP4 SHMT1 SHOC2 SHPRH SIAH1 SIAH2 SIK1 SIN3A SIN3B SINHCAF SIRT1 SIRT2 SIRT6 SIRT7 SIVA1 SKI SKIC2 SKIC3 SKIC8 SKIL SKP1 SKP2 SLC25A10 SLC25A22 SLC2A1 SLC30A5 SLC4A1AP SLTM SLU7 SMAD1 SMAD2 SMAD3 SMAD4 SMAD5 SMAD6 SMAD7 SMAD9 SMARCA1 SMARCA2 SMARCA4 SMARCA5 SMARCAD1 SMARCB1 SMARCC1 SMARCC2 SMARCD1 SMARCD2 SMARCD3 SMARCE1 SMC1A SMC2 SMC3 SMC4 SMC5 SMC6 SMCHD1 SMG1 SMN1 SMN2 SMNDC1 SMU1 SMURF1 SMURF2 SMYD3 SNAI1 SNAP23 SNAPC1 SNCA SNCAIP SND1 SNIP1 SNRNP200 SNRNP40 SNRNP70 SNRPA SNRPA1 SNRPB SNRPB2 SNRPC SNRPD1 SNRPD2 SNRPD3 SNRPE SNRPF SNRPG SNRPN SNU13 SNW1 SNX6 SOCS1 SOD1 SON SOX2 SOX6 SP1 SP100 SP3 SPC24 SPEN SPI1 SPIN1 SPOP SPTBN1 SQSTM1 SRA1 SRC SRCAP SREBF1 SREBF2 SREK1 SRF SRP19 SRP54 SRP68 SRP72 SRPK1 SRPK2 SRRM1 SRRM2 SRRT SRSF1 SRSF10 SRSF11 SRSF2 SRSF3 SRSF4 SRSF5 SRSF6 SRSF7 SRSF8 SRSF9 SS18 SSB SSRP1 SSU72 SSX2IP STAG1 STAG2 STAM2 STAT1 STAT2 STAT3 STAT5A STAT6 STAU2 STIP1 STK11 STK24 STK26 STK3 STK38 STK38L STK4 STN1 STRAP STRBP STRIP1 STRN3 STUB1 SUB1 SUGP1 SUGP2 SUGT1 SUMO1 SUMO2 SUMO3 SUMO4 SUPT16H SUPT3H SUPT5H SUPT6H SUV39H1 SUZ12 SVIL SWAP70 SYMPK SYNCRIP SYNE1 SYNE2 SYVN1 TACC2 TADA2A TADA3 TAF1 TAF10 TAF12 TAF13 TAF15 TAF1A TAF1B TAF1C TAF2 TAF4 TAF5 TAF5L TAF6 TAF6L TAF7 TAF9 TAF9B TAL1 TARDBP TBL1X TBL1XR1 TBL3 TBP TBPL1 TCEA1 TCEA2 TCEAL1 TCERG1 TCF12 TCF20 TCF3 TCF4 TCF7L2 TCOF1 TDG TDP1 TDP2 TEAD3 TELO2 TERF1 TERF2 TERF2IP TERT TEX10 TFAP2A TFAP2B TFAP2C TFAP4 TFCP2 TFDP1 TFIP11 TGFB1I1 TGIF1 TGS1 THAP11 THOC1 THOC2 THOC3 THOC6 THRA THRAP3 THRB TIA1 TIAL1 TIMELESS TIMM50 TINF2 TJP1 TJP2 TKT TLE1 TLE3 TLE4 TLE5 TLK2 TMF1 TMPO TNFAIP1 TNFAIP3 TNFRSF1A TNIP1 TNIP2 TNK2 TNKS2 TNPO1 TNPO2 TNPO3 TOE1 TOLLIP TOP1 TOP2A TOP2B TOPBP1 TOPORS TOR1A TOR1AIP1 TOR1AIP2 TP53 TP53BP1 TP53BP2 TP53RK TP63 TP73 TPP2 TPR TPT1 TPX2 TRA2A TRA2B TRADD TRAF4 TRAF6 TRERF1 TRIB3 TRIM21 TRIM23 TRIM24 TRIM25 TRIM27 TRIM28 TRIM32 TRIM33 TRIM41 TRIM47 TRIM5 TRIM55 TRIM63 TRIP12 TRIP13 TRIP4 TRIP6 TRMT10C TRMT6 TRMT61A TRRAP TSC2 TSC22D1 TSC22D3 TSG101 TSN TSNAX TSPYL1 TSPYL2 TSR1 TTBK2 TTC5 TTF1 TTF2 TTN TUBB TUBG1 TUBGCP2 TUT4 TXN TXN2 TXNDC9 TXNIP TXNL1 TXNRD1 TYK2 TYMS U2AF1 U2AF1L4 U2AF2 UBA2 UBA5 UBA52 UBASH3B UBB UBC UBD UBE2A UBE2B UBE2C UBE2D1 UBE2D2 UBE2D3 UBE2E1 UBE2E3 UBE2I UBE2L3 UBE2N UBE2S UBE2T UBE2V2 UBE2W UBE2Z UBE3A UBE3C UBE4B UBN2 UBOX5 UBQLN1 UBQLN2 UBQLN4 UBR4 UBR5 UBTF UBXN1 UBXN6 UCHL1 UCHL3 UCHL5 UFD1 UFM1 UHRF1 UHRF2 UIMC1 UNC45A UPF1 UPF2 UPF3B USF1 USF2 USP1 USP10 USP11 USP15 USP16 USP2 USP21 USP22 USP25 USP28 USP36 USP37 USP39 USP4 USP7 USP8 UTP14A UTP15 UTP18 UTP20 UTP4 UTRN VBP1 VCP VDR VHL VIRMA VPS36 VPS4B VRK1 VRK2 WAC WAPL WBP11 WBP4 WDHD1 WDR12 WDR18 WDR26 WDR3 WDR33 WDR36 WDR4 WDR43 WDR48 WDR5 WDR62 WDR77 WDR82 WDR83 WDTC1 WEE1 WIPI2 WIZ WRN WRNIP1 WWOX WWP1 WWP2 XAB2 XBP1 XIAP XPC XPO1 XPO4 XPO5 XPO7 XPOT XRCC1 XRCC4 XRCC5 XRCC6 XRN2 YAF2 YAP1 YBX1 YBX3 YEATS2 YEATS4 YLPM1 YTHDC1 YWHAB YWHAZ YY1 YY1AP1 ZBED1 ZBTB1 ZBTB10 ZBTB11 ZBTB14 ZBTB16 ZBTB17 ZBTB2 ZBTB33 ZBTB35 ZBTB46 ZBTB7A ZBTB7B ZBTB9 ZC3H14 ZC3H15 ZC3H18 ZC3HAV1 ZC3HC1 ZCCHC7 ZCCHC8 ZEB2 ZFHX3 ZFP1 ZFP36 ZFP36L1 ZFP91 ZFR ZHX1 ZIC2 ZMYM1 ZMYM2 ZMYM3 ZMYND11 ZMYND8 ZNF106 ZNF148 ZNF207 ZNF217 ZNF24 ZNF281 ZNF318 ZNF326 ZNF346 ZNF451 ZNF496 ZNF554 ZNF638 ZNF687 ZNF740 ZNF76 ZNF91 ZPR1 ZRANB2 ZWINT ZYX
